Paper: PMC12010066
Source: Rummagene, which extracts columns of genes from supplementary tables. Genes are given as human symbols even where the study used another organism, and not in the table's order.

Column: ANA-97-845-s005.docx-0-REAGENT_or_RESOURCE
Genes (32): BCL2L11 CALB1 CELF2 CNPY1 CORIN DDC EIF2AK3 EN1 FAS FOXA2 GAPDH GATA4 GFAP HAND1 KCNJ6 LMX1A LMX1B MAP2 MAPT MOBP NANOG NEFL NR4A2 OTX2 PEG3 POU5F1 SHH SLC6A3 SOX17 SOX2 STX6 TH
